Paper: PMC10926146 (part 1 of 8)
Gene lists read by software from the paper's tables and supplementary files (Rummagene). Names were converted to human gene symbols, whatever the organism studied; row order is not kept.

Column: mmc1.xlsx-astrocytoma-List_of_driver_genes_in_astrocytoma_subtype_LGG
Genes (1024): ABCA12, ABCA13, ABCA4, ABCB4, ABCC10, ABCC4, ABCC9, ABCG1, ABL2, ABTB2, ACACA, ACAD10, ACAD8, ACAN, ACER2, ACOT11, ACP3, ACSM1, ACSS1, ACVRL1, ADAM22, ADAM23, ADAM28, ADAMTS16, ADAMTS20, ADAR, ADGRF1, ADGRL3, AGL, AHNAK, AK7, AKAP9, AKNAD1, ALAS2, ALDH4A1, ALPK2, ALPK3, AMER1, AMER2, AMPD1, AMPD2, ANK1, ANK3, ANKHD1, ANKHD1-EIF4EBP3, ANKRD28, ANKRD30A, ANKRD36, ANKRD44, ANKS1A, ANO7, ANTXR1, ANXA1, AOC1, AP5Z1, APBB2, APIP, APOBR, APRT, ARFGEF3, ARHGAP22, ARHGAP30, ARHGAP35, ARHGEF10L, ARHGEF11, ARHGEF16, ARHGEF2, ARHGEF38, ARHGEF9, ARID1B, ARMC3, ARPC4-TTLL3, ASIC3, ASMTL, ASNS, ASPHD2, ATCAY, ATF7IP, ATP12A, ATP2B3, ATRX, AVL9, BBS1, BBS4, BCAS1, BCL11A, BCL9L, BCOR, BCORL1, BEST1, BFSP1, BICD2, BIN1, BIRC6, BLTP1, BMP1, BMP2K, BNIP2, BRD3, BSDC1, BTNL2, BTNL8, BZW1, C10orf53, C1QTNF1, C2CD3, C2orf68, C6orf118, C9orf152, CACNA1A, CACNA1D, CACNA1E, CACNA1H, CACNA1I, CACNA2D1, CACNA2D4, CADPS2, CALHM2, CALN1, CAMSAP1, CAPN3, CARD14, CARMIL1, CATSPERB, CCDC136, CCDC150, CCDC33, CCDC66, CCDC88B, CCDC88C, CCDC91, CCN5, CCNF, CCNG2, CCNJL, CD1E, CD209, CD244, CD300LG, CDC14A, CDC14B, CDC20B, CDC40, CDC42BPA, CDH18, CDH23, CDH24, CDHR1, CDHR3, CDK11B, CDK14, CDKN2A, CELF2, CENPS-CORT, CEP128, CEP170, CEP170B, CEP97, CES4A, CFAP46, CFHR5, CHD2, CHD4, CHEK2, CHIA, CHMP1A, CHST10, CHST15, CISH, CIT, CLDN19, CLHC1, CLIP1, CLUH, CLVS2, CMIP, CNKSR2, CNOT1, CNOT10, CNOT4, COBL, COBLL1, COL18A1, COL20A1, COL25A1, COL4A1, COL4A5, COL4A6, COL6A3, COQ8A, COQ8B, CPSF7, CR1, CRAMP1, CRB2, CRHR2, CRISP3, CRTAC1, CRTC1, CRYBG2, CSF2RA, CSMD2, CSMD3, CTNNA3, CTNS, CXXC4, CYLC1, CYP4F3, CYTH1, DAB1, DAPK1, DBNL, DCAF12L2, DCAF8, DCHS2, DCP1B, DDC, DDI1, DDR2, DDX19A, DDX31, DDX4, DDX5, DENND4C, DEPDC5, DGKH, DHX16, DIO2, DIP2A, DLG4, DMBT1, DMD, DMKN, DMTN, DMXL1, DNAH1, DNAH10, DNAH11, DNAH17, DNAH2, DNAH3, DNAH8, DNAJC13, DNAJC7, DNMT3A, DNMT3B, DOCK4, DOCK8, DPP10, DRC11, DSC1, DSG4, DYNC1I2, DYNC2LI1, DYSF, EBF3, ECT2, EDAR, EDEM3, EFHC2, EGFLAM, EGFR, EHMT1, EIF1AX, EIF3L, EIF4G3, ELAVL2, ELF3, ELMOD3, ELP2, EMC10, EML2, EOLA2, EPB41L3, EPHA10, EPHA3, EPHA8, EPN3, EPS15L1, EPS8L1, ERAP2, ERC2, ERN1, ESRP1, ESRRB, EVI2B, EXOC4, EXT2, F8, FAIM, FAM120A, FAM120B, FAM120C, FAM135B, FAM47C, FAM78A, FAN1, FANCD2, FARP1, FAT1, FAT3, FAT4, FBN2, FBXL18, FBXO7, FBXW7, FCRL3, FCRL5, FES, FGA, FGD3, FGD5, FGFR4, FKBP6, FLNA, FLNB, FLT4, FLYWCH1, FMNL3, FOXK1, FOXP2, FRAS1, FUBP1, FYB1, G6PD, GABRB2, GAGE2A, GALC, GALNT16, GANAB, GAS2L1, GDAP2, GDPD2, GGT6, GIGYF1, GIGYF2, GLB1L3, GLIS3, GLOD4, GMPR2, GOLGA3, GPBP1, GPC3, GPRC5C, GREB1, GRIN2C, GRM3, GRM4, GRM5, GRM7, GRM8, GSDMB, GXYLT1, HADHA, HAVCR1, HCFC1, HCK, HDAC4, HECW1, HEPACAM2, HEPH, HERC2, HLA-A, HLA-C, HLA-DOA, HLA-F, HNRNPH1, HPR, HRH3, HS3ST4, HS3ST6, HTR5A, HTRA3, HUWE1, HYDIN, ICOSLG, IDH1, IER3, IFI16, IFRD2, IGFN1, IL12RB1, IL16, IL1RAPL1, IL33R, IL36R, IL9R, INCENP, INF2, ING1, INKA2, INPP5F, INPP5J, INSRR, IQCN, IRAG1, ITGA3, ITGA7, ITGB4, ITGB8, ITIH3, ITIH4, ITPR2, ITPR3, JADE1, JAG1, JAKMIP1, JAM2, JAML, JKAMP, JMJD6, KALRN, KANK1, KAT6A, KATNIP, KCNH8, KCNK10, KCNN1, KCNT1, KCNT2, KCNU1, KCTD10, KDM1A, KDM2B, KDM4C, KDM6A, KIAA0825, KIAA1549L, KIDINS220, KIF13A, KIF13B, KIF16B, KIF1A, KIF20B, KIF24, KIF26B, KIF3A, KIF6, KIF7, KLHL13, KLHL30, KLKB1, KLRC2, KMT2C, KMT2D, KMT5B, KNL1, KRT31, KRTAP1-5, KRTAP4-11, KSR2, LAD1, LAMA3, LAMB4, LAT, LIFR, LILRA2, LILRA6, LILRB3, LIMK1, LIMK2, LLGL2, LMF2, LMX1B, LNX1, LONRF3, LRRC17, LRRCC1, LRRIQ1, LRRK1, LSM14B, LTA4H, LTBP1, LTK, MACF1, MAG, MAGEB16, MAGEB2, MAML3, MAMLD1, MAP2K5, MAP3K1, MAP3K13, MAP4K4, MAP7D2, MAPK3, MAPK9, MAPKAPK5, MAPRE2, MARF1, MAST1, MAST3, MAST4, MATK, MAX, MCF2, MCM9, MCTP2, MDC1, MDGA2, MDM2, MED12, MED16, MED18, MED23, MEGF8, METTL16, MGAM, MGAT4A, MGAT4C, MGRN1, MICAL3, MICOS10-NBL1, MKNK2, MLLT3, MMEL1, MNMIP1, MORC2, MPDZ, MPO, MPP7, MPZ, MROH7, MS4A4A, MSLN, MSR1, MTCL1, MTCP1, MTMR3, MUC1, MUC16, MUC2, MUC3A, MUC4, MUC5B, MUC6, MUC7, MUSK, MXRA5, MYCBP2, MYH10, MYH11, MYH13, MYH14, MYO10, MYO16, MYO18A, MYO3A, MYO5A, MYO7B, MYOCD, MYOF, MYOM3, MYT1, MYT1L, NADK, NAXE, NBEAL1, NBEAL2, NBL1, NBPF10, NCAN, NCOA4, NCOA6, NCOR1, NCOR2, NDE1, NDOR1, NEB, NEDD4L, NEK10, NEK8, NF1, NFATC1, NFATC4, NFX1, NHERF4, NHSL3, NIBAN2, NKAIN2, NKRF, NLGN4X, NLRP1, NLRP12, NLRP7, NLRP9, NOBOX, NOP14, NOTCH1, NPAS3, NPIPA5, NPR3, NR3C2, NRCAM, NT5DC3, NUDT10, NUP153, NUP214, OAZ3, OBSCN, OBSL1, OC90, OCA2, ODAD1, OGT, OLFM3, OPCML, OPN1LW, OR1L8, OR51T1, OR5M11, OTOA, OTOF, OTUD4, PACRGL, PADI2, PALM2AKAP2, PANX2, PAPLN, PAPPA2, PARG, PAX4, PBRM1, PCDH11X, PCDH15, PCDH19, PCDH20, PCDH7, PCDHA1, PCDHA10, PCDHA11, PCDHA2, PCDHA3, PCDHA4, PCDHA5, PCDHA6, PCDHGA1, PCDHGA12, PCDHGA2, PCDHGA4, PCDHGA5, PCDHGB3, PCDHGC5, PCK1, PCLO, PCMTD1, PCSK5, PCSK6, PDE11A, PDE1A, PDE1C, PDE4D, PDIA6, PDK3, PEAK1, PEG3, PELP1, PFKFB3, PGLYRP2, PGR, PHB2, PHF6, PI4KA, PIDD1, PIEZO2, PIGB, PIK3CA, PIK3R1, PITPNM2, PKHD1, PLAA, PLAC9, PLAG1, PLB1, PLBD2, PLCB1, PLCB2, PLCE1, PLCG2, PLCH1, PLCH2, PLD3, PLEC, PLEKHA5, PLEKHA8, PLEKHN1, PLOD1, PLXNA4, PLXNB3, PMEL, PML, PNMA3, PNPLA6, PNPLA7, POF1B, POFUT3, POLD1, POLE, POLR1B, POM121, POT1, POTEC, POU1F1, POU2F1, PPIL2, PPIP5K2, PPP2R2C, PPP6R2, PRAMEF1, PRB3, PRCP, PRDM13, PRDM7, PREX1, PRICKLE4, PRKG2, PRMT5, PRMT8, PROM1, PRR12, PRX, PSD, PSD3, PSG2, PSG8, PSMC6, PSME4, PTCHD4, PTGS2, PTPN5, PTPRB, PTPRD, PTPRE, PTPRS, PTPRU, PTPRZ1, PURG, PWWP3B, PXMP2, PZP, RAB15, RAD50, RAD51AP1, RAI14, RASSF5, RBM33, RBPJ, RENBP, RET, REV3L, RGMA, RGPD3, RGPD4, RGS3, RHPN2, RIMBP2, RIMS2, RIPOR1, RNF150, RNF175, RNF32, RNF8, RNGTT, ROBO3, ROCK2, ROS1, RPP30, RPS24, RPS6KA1, RREB1, RTEL1, RUFY1, RUNX1T1, RUNX2, RUNX3, RUSF1, RYR2, SACS, SAG, SAGE1, SANBR, SBF1, SBK2, SBSN, SCAPER, SCIN, SCN1A, SCN2A, SCN5A, SCRIB, SCRN1, SDK2, SEC16A, SEC31A, SEL1L3, SELPLG, SEMA3C, SEMA6C, SENP2, SERPINA3, SESN3, SETD2, SETMAR, SETX, SEZ6L2, SFR1, SGCA, SGCD, SGIP1, SH2D3C, SH3BP2, SHFL, SIGLEC1, SIGLEC6, SIMC1, SIPA1L2, SIRPA, SKP2, SLC13A3, SLC16A5, SLC23A3, SLC26A9, SLC28A1, SLC2A9, SLC38A10, SLC39A4, SLC44A5, SLC45A4, SLC47A2, SLC4A7, SLC52A3, SLC6A20, SLF1, SMARCA4, SMARCC2, SMC1B, SMC6, SMTN, SNED1, SNPH, SNRNP200, SNX29, SNX7, SOFU1, SON, SOS2, SP100, SPAG8, SPAM1, SPATA31D1, SPATA31H1, SPEF2, SPEN, SPHKAP, SPICE1, SPINK5, SPMIP6, SPTAN1, SPTB, SPTBN1, SPTBN2, SPTBN4, SRGAP1, SRRM1, SSUH2, ST6GAL2, STAG2, STEAP1B, STXBP2, SULT2B1, SYNE1, SYNPO, SYNPO2L, SYT16, SYTL1, SYTL4, TAF1, TAF2, TAGLN2, TANK, TAS2R40, TASOR, TBC1D8B, TBC1D9, TDRD9, TEAD1, TEK, TENM1, TENM2, TENM4, TESPA1, TET2, TFEC, THOC2, THSD7B, TIAM2, TMCC1, TMEM131, TMEM132A, TMEM132D, TMEM200A, TMEM217, TMEM39B, TMEM40, TMEM47, TMPRSS2, TMPRSS3, TMPRSS6, TNKS, TNNT3, TNPO2, TNRC18, TNXB, TP53, TP53BP1, TP63, TPM2, TPO, TPTE, TRANK1, TRIM13, TRIM15, TRIM39, TRIM39-RPP21, TRIM51, TRIM54, TRIM56, TRIM6, TRIM6-TRIM34, TRIM7, TRIM72, TRPA1, TRPC3, TRPM6, TRRAP, TSC2, TSHZ1, TSKS, TTC12, TTC17, TTK, TTLL3, TTN, TULP4, TXNDC2, TYRO3, UACA, UBAP1, UBR3, UBR4, UGT2B10, UMODL1, UNC13A, UNC13B, UNC13C, UNC5D, UPF3A, USH2A, USP15, USP16, USP20, USP25, USP40, USP6, USP9X, UTRN, VAV1, VEGFB, VGLL4, VIRMA, VPS13B, VPS13C, VPS8, VSIG1, WARS2, WASF3, WDR24, WDR27, WDR62, WDR81, WIF1, WNK1, WSCD2, YIPF1, YWHAE, ZBBX, ZBTB20, ZDBF2, ZDHHC11, ZFAND2B, ZFP37, ZFYVE19, ZGLP1, ZIC4, ZMYM2, ZNF138, ZNF208, ZNF275, ZNF276, ZNF292, ZNF30, ZNF300, ZNF324B, ZNF41, ZNF438, ZNF462, ZNF618, ZNF638, ZNF665, ZNF681, ZNF683, ZNF687, ZNF691, ZNF706, ZNF711, ZNF717, ZNF799, ZNF814, ZNF827, ZNF841, ZNF875, ZNF91, ZNFX1, ZSCAN18

Column: mmc1.xlsx-oligoastrocytoma-List_of_driver_genes_in_oligoastrocytoma_subtype_LGG
Genes (701): ABCA13, ABCA8, ABCC3, ABCF2, ABI3BP, ABR, ABTB2, ACACA, ACAN, ACO1, ACOT9, ACOXL, ACP3, ACSL6, ACSM4, ADAMTS2, ADAMTS7, ADD2, ADGRF4, ADGRL2, ADGRL3, ADH7, AFF2, AGAP5, AGBL1, AGBL5, AKAP13, AKAP9, AKR1B15, ALAS2, ALDH7A1, AMBRA1, AMER1, AMOT, ANAPC7, ANKAR, ANKRD30A, ANKRD30B, ANO1, ANO2, AOC1, AQP10, AR, ARAP1, ARFGEF3, ARHGAP32, ARHGAP36, ARHGAP45, ARHGAP8, ARID1B, ARMC6, ARPP21, ART3, ASB9, ASMTL, ASPHD2, ASPN, ASPNAT, ASPSCR1, ASTN1, ASTN2, ATE1, ATP11C, ATP2B3, ATP5MF-PTCD1, ATP8B3, ATRX, ATXN2L, AURKC, AXL, BACH2, BAG6, BANF2, BARD1, BCOR, BEND2, BIRC6, BLTP1, BMERB1, BMP2K, BMPR1A, BRCA2, BRSK2, BSG, BTBD8, BTN2A1, BUB1B, C10orf71, C11orf68, C16orf46, C2CD5, C6orf136, CACNA1G, CACNA1H, CADM2, CALCR, CALHM2, CAMTA2, CAND2, CARD16, CATSPERD, CATSPERE, CBARP, CCDC141, CCDC149, CCDC40, CCDC88C, CCNQ, CD163, CD209, CD300E, CD36, CDC20B, CDK14, CEP128, CEP135, CEP78, CERCAM, CERKL, CFAP210, CFHR5, CHD5, CHEK2, CHN2, CIC, CKLF-CMTM1, CLCNKB, CLEC12A, CMTM1, CNKSR2, CNOT6L, CNTFR, CNTN4, CNTNAP3, COBL, COL11A1, COL18A1, COL3A1, COL4A5, COL9A1, COLEC11, CPED1, CPLANE1, CR1, CRACR2A, CRIP3, CSF2RA, CSMD3, CSNK1G1, CSTF2, CTIF, CTTN, CWF19L2, CXCR4, CXorf58, CYP2C8, CYP4F3, DAPL1, DBNDD2, DCAF12L2, DCAF6, DCLK1, DCP1B, DCST1, DDX5, DENND4B, DEPDC5, DIAPH2, DLG1, DMBT1, DMD, DNAAF4, DNAH1, DNAH10, DNAH11, DNAH8, DNAJC7, DOCK4, DOCK8, DOP1A, DPP10, DQX1, DSG4, DUSP11, EBF3, EEF1D, EFCAB3, EGFR, EHMT2, EIF3L, EIF4G3, ELN, ENG, EP400, EPHA4, EPHA6, EPN3, ERBB4, ERG, ESAM, ETV3, EVI2B, EWSR1, EXOC3L1, EYA3, F8, FADS2, FAHD1, FAM120A, FAM124B, FAM161A, FAM186B, FAM47C, FANCD2, FARP1, FAT1, FAT3, FAT4, FBN2, FBXL17, FBXO24, FCRL3, FGD4, FGD5, FGFR2, FILIP1, FLNA, FLNB, FLOT1, FLT4, FMR1, FOXJ2, FOXP2, FOXP4, FRAS1, FSIP2, FTCD, GABRB2, GABRE, GANAB, GAS6, GFPT1, GGT6, GGTLC1, GIGYF2, GK, GLIS3, GNE, GOLGA6L2, GPATCH2L, GRB7, GREB1, GRIA1, GRIA3, GRIK2, GRIPAP1, GRK6, GRM4, GRM7, GTF2H4, HDAC6, HECTD4, HECW1, HELLS, HHAT, HHIP, HIGD1A, HIPK1, HIPK4, HK1, HLA-DMB, HLA-DOA, HLA-DPB1, HNRNPL, HS3ST4, HSPA4L, HSPB8, IDH1, IDH3B, IGF2BP2, IGFL2, IL12B, IL16, IL33R, IL9R, INF2, INO80D, INPP5A, IQSEC3, ITPR1, ITPRID2, ITSN1, KANK1, KANK2, KANK3, KANSL3, KATNIP, KCNMA1, KCNU1, KIAA1328, KIF13B, KIF1A, KIF24, KIF26B, KIF6, KLHL30, KLKB1, KMT2A, KMT2C, KMT2D, KMT5B, KNL1, KRT31, KRTAP4-2, KRTAP4-8, L2HGDH, LAMB4, LARP4B, LATS2, LEKR1, LETM2, LILRA2, LINGO2, LMNA, LMTK1, LMTK2, LRFN1, LRIG3, LRRC43, MAB21L4, MACF1, MAGEB10, MAGEB16, MAGEL2, MAGI2, MAML1, MAML3, MAMLD1, MAP3K1, MAP3K19, MAP3K3, MAPK8, MARK2, MAST4, MATK, MCF2, MCF2L, MCHR2, MECOM, MED12, MED15, MEX3C, MEX3D, MIA2, MIA3, MID2, MMP17, MORC4, MPDZ, MPHOSPH9, MPND, MPO, MPPED1, MRS2, MTCL1, MTHFR, MUC16, MUC2, MUC5B, MUSK, MXRA5, MYB, MYBBP1A, MYCBP2, MYH10, MYH11, MYH13, MYH14, MYO10, MYO18A, MYO1B, MYO3A, MYO5A, MYO6, MYO9A, MYOCD, MYOM3, MYT1, N4BP2L2, NATD1, NAV3, NBPF10, NBPF14, NCKAP5, NCOR1, NCOR2, NEB, NEDD1, NEDD4, NEK1, NEK8, NEURL4, NF1, NFAT5, NGDN, NGEF, NHS, NKX2-1, NLGN1, NLGN3, NLRP1, NLRP12, NLRP4, NLRP9, NOBOX, NOL8, NOTCH1, NOTCH3, NPIPA5, NRDC, NRK, NRXN3, NSUN5, NWD1, OBSCN, OGA, OGT, OTUD4, P2RY11, PADI2, PAK3, PARP14, PARP2, PARVB, PATZ1, PBDC1, PBRM1, PCBP4, PCDH11X, PCDH19, PCDHA11, PCDHAC1, PCDHGA1, PCDHGA9, PCDHGB1, PCDHGC3, PCF11, PCLO, PCMTD1, PCNX2, PDE2A, PDE4DIP, PDHA1, PDIA6, PDLIM7, PDXDC1, PGM1, PHF20L1, PHF21A, PHKB, PHYKPL, PIAS3, PIEZO2, PIK3R1, PKHD1, PLB1, PLCG2, PLCH1, PLEC, PLEKHA1, PLIN4, PLXNA4, PMEL, PMFBP1, PNMA3, PNMA8B, PNPLA1, PNPLA6, POC5, POU1F1, PPAN, PPAN-P2RY11, PPP6C, PPP6R2, PPP6R3, PRCP, PRDM1, PREX1, PRKDC, PRPS1L1, PRR5-ARHGAP8, PRRC2B, PRRC2C, PTBP3, PTCD1, PTPRD, PTPRF, PTPRJ, PTPRK, PZP, QKI, R3HDM2, RAB34, RAD50, RAP1GAP2, RAPGEF1, RAPGEF6, RARG, RBMS3, RBP1, RDH8, REDIC1, REPS1, REPS2, RET, RFX4, RGPD3, RGPD8, RIC1, RIMBP2, RIN2, RIPK4, RIPOR2, RNPEP, ROBO2, ROS1, RPGRIP1, RPL7A, RSKR, RSPH9, RTEL1, RUNX1T1, RUSC1, RYR2, SAT1, SBF1, SCARA5, SCMH1, SCN1A, SCN2A, SCN3A, SCN5A, SCNN1B, SCYL3, SDHC, SEC14L1, SEC24B, SELENOI, SELP, SERPINA3, SETD2, SETMAR, SETX, SEZ6, SEZ6L2, SH2D3C, SH3GL3, SH3TC2, SIGLEC9, SIM2, SIPA1L2, SLC22A16, SLC25A52, SLC38A10, SLC38A6, SLC39A12, SLC39A14, SLC45A4, SLC4A11, SLC8A3, SLC9A1, SLC9A6, SLC9B2, SLF2, SLIT1, SLIT3, SMAD2, SMAD3, SMAD9, SMARCA4, SMARCC2, SMCHD1, SMIM19, SMUG1, SNED1, SNRNP200, SOHLH1, SP100, SPAG8, SPANXN1, SPANXN2, SPATA31D1, SPATA31H1, SPINK5, SPIRE1, SPPL2A, SPTB, SPTBN1, SPTBN4, SREBF1, SRPK2, SRRM4, SRSF11, STAG2, STK32C, STKLD1, STPG1, STRN3, SUCO, SYNE2, SYNE3, SYNJ1, SYNM, SZT2, TACC2, TADA2A, TBC1D23, TBC1D9, TBK1, TBX1, TBX15, TBXAS1, TC2N, TCF7L2, TDRD3, TEAD1, TEK, TENM1, TENM2, TESK2, TEX13A, TEX14, TFDP3, TGFBR2, THOC2, THSD7B, TIAM2, TLK1, TM9SF4, TMEM132A, TMEM198, TNFAIP2, TNFRSF13B, TNNT3, TOM1, TP53, TPM1, TPTE, TPTE2, TRABD2A, TRANK1, TRIM51, TRPA1, TRPC7, TRPM6, TRRAP, TSC1, TSPOAP1, TTC12, TTLL9, TTN, TTYH3, UAP1, UBN2, USH2A, USP24, USP35, USP36, UTRN, VAV2, VIRMA, VPS13B, VPS13C, VSIG4, WDR1, WDR33, WDR49, WNK1, WNK2, XIRP2, YLPM1, ZBTB20, ZC3H12B, ZDBF2, ZFAT, ZNF165, ZNF20, ZNF256, ZNF292, ZNF41, ZNF438, ZNF451, ZNF485, ZNF567, ZNF667, ZNF681, ZNF687, ZNF732, ZNF749, ZNF776, ZNF878

Column: mmc1.xlsx-oligodendroglioma-List_of_driver_genes_in_oligodendroglioma_subtype_LGG
Genes (978): ABCA1, ABCA13, ABCC10, ABCC9, ABI3BP, ABLIM1, ABTB2, ACACA, ACACB, ACSM1, ACSS1, ADAM11, ADAM28, ADAMTS20, ADAMTSL4, ADARB1, ADD1, ADGRA3, ADGRF4, ADGRL2, ADGRL3, ADRA2B, ADSL, AFAP1L2, AFDN, AFF2, AGAP2, AGL, AHI1, AHNAK, AK8, AK9, AKAP13, AKAP3, AKR1C1, ALG13, AMOT, ANK1, ANK3, ANKRD30A, ANKRD46, ANO1, ANO2, ANTXR1, AOC1, API5, ARFGEF3, ARHGAP25, ARHGAP4, ARHGAP6, ARHGEF10L, ARHGEF28, ARHGEF4, ARHGEF9, ARID1B, ARID4A, ARMC3, ARMC5, ARMC9, ARSL, ART3, ASTN2, ASXL2, ATF7IP, ATG13, ATP11C, ATP13A1, ATP2B2, ATP2B3, ATP5MF-PTCD1, ATP7A, ATP8A1, ATP8B2, ATRX, ATXN2L, BAX, BBS1, BCKDK, BCLAF3, BCOR, BCR, BEND2, BICD2, BLTP1, BLTP3B, BNIP2, BPTF, BRCA2, BRD8, BRF1, BRINP1, BRSK2, BRWD1, BTG3, BTN2A1, C16orf46, C16orf86, C1QTNF6, CABLES1, CACNA1E, CACNA1G, CACNB2, CACUL1, CADM1, CADPS2, CALCR, CALN1, CAMK1D, CAMK2D, CAPS2, CAPSL, CARD14, CARMIL2, CAST, CBARP, CBLB, CCDC15, CCDC22, CCDC33, CCDC88A, CCKBR, CCN5, CCT7, CD163, CD163L1, CD1E, CD209, CD244, CD300E, CDC14B, CDC20B, CDH23, CDK16, CECR2, CEP104, CEP170B, CEP89, CEP95, CEP97, CFAP52, CFAP61, CFAP65, CFAP69, CHAC1, CHD4, CHD8, CHEK2, CHMP1A, CHST15, CIC, CIZ1, CLCNKB, CLEC7A, CLIP2, CLK4, CLN8, CLUH, CMYA5, CNNM1, CNTLN, CNTN1, CNTNAP3, COBL, COBLL1, COL18A1, COL20A1, COL21A1, COL3A1, COL4A1, COL4A5, COL4A6, COLEC11, COPA, CPEB2, CPED1, CPS1, CRTC1, CRY2, CSAG1, CSF2RA, CSMD3, CTAG2, CTCFL, CTIF, CTNNA2, CUL4A, CUL4B, CUL7, CWF19L2, CXCR3, CYLC1, CYP2C8, CYP4F3, DCAF12L2, DCC, DCHS2, DCLK2, DDIT3, DDR2, DDX11, DDX17, DDX39B, DDX4, DENND1A, DENND1B, DENND2C, DHRS2, DIDO1, DIP2A, DIS3L2, DLG2, DLG3, DLX4, DMD, DMPK, DMTN, DNAAF4, DNAH1, DNAH10, DNAH11, DNAH17, DNAH3, DNAH6, DNAH8, DNAI7, DNAJC21, DNAJC6, DNMBP, DNMT3A, DNPH1, DOCK4, DOCK7, DOP1A, DOT1L, DPP10, DQX1, DRC12, DSC1, DSC2, DSC3, DST, DUSP5, ECE1, ECM1, ECM2, ECPAS, ECT2, EDA, EDAR, EDEM2, EEF1D, EGFLAM, EGFR, EHMT2, EIF2AK3, EIF2B4, ELAPOR2, EMC4, EML5, ENOSF1, ENPP2, EPB41L3, EPHA10, EPHA4, EPHA7, ERCC1, ERG, ESR2, ETV5, EVC2, EXOC7, F8, FAM120A, FAM124B, FAM47C, FANK1, FARP1, FAT1, FAT4, FBLN1, FBLN2, FBRS, FBXL18, FBXO36, FBXO43, FCRL1, FCRL3, FCRL5, FCRLA, FEM1A, FERMT3, FGD3, FGD5, FGFRL1, FILIP1, FKBP8, FLNA, FLNB, FLYWCH1, FNBP1, FOXB2, FOXD4, FOXD4L5, FOXK1, FOXP2, FRAS1, FRMD4A, FRY, FTCD, FUBP1, FUCA2, FUT8, G6PD, GABRE, GADL1, GCDH, GDPD1, GDPD2, GFAP, GGTLC1, GIGYF2, GIPR, GLIS3, GNAL, GNAO1, GOLGA6L2, GPC3, GPM6B, GPR50, GPR6, GRB10, GRIA1, GRIA3, GRIPAP1, GRM1, GRM7, GSK3B, GTSE1, HARS1, HCK, HCLS1, HDAC6, HDLBP, HEPACAM2, HEPH, HERC1, HERC2, HERC3, HHLA2, HK1, HK3, HLA-A, HLA-DOA, HLA-F, HMGA2, HPS1, HS3ST6, HS6ST2, HSPA4L, HTR4, HTRA3, HUWE1, IDH1, IDH2, IDI1, IFNAR2, IFRD2, IGSF22, IL12RB1, IL18, IL31RA, IL33R, IL36B, IL36R, IL6, INO80B, INPP4B, INTS3, IQCJ-SCHIP1, IRAK4, ITGA2, ITIH4, ITIH5, ITPR1, ITPR2, ITPR3, ITPRIPL1, ITSN1, JADE2, JAG1, JAK3, JHY, JMJD1C, KALRN, KANK3, KAT6A, KCNAB2, KCNG1, KCNH5, KCNH7, KCNK10, KCNN2, KCNQ2, KCNT1, KCNT2, KCNU1, KDM3A, KDM4C, KDM4E, KIAA1210, KIAA1217, KIAA1549, KIF16B, KIF20B, KIF21A, KIF24, KIF26B, KIF4A, KIF4B, KIF6, KLC1, KLHL13, KLHL30, KLHL5, KLHL7, KLKB1, KMT2A, KMT2D, KNDC1, KRAS, KRTAP1-5, KRTAP10-7, KRTAP4-11, KRTAP4-7, KRTAP4-8, KRTAP4-9, KSR2, KY, LAMA3, LAMB4, LAMP2, LATS2, LDLRAD4, LIG3, LILRA2, LIMCH1, LIMK1, LMF2, LMLN, LMO7, LMTK3, LRIG3, LRP3, LRRC43, LRRCC1, LRRK1, LRRK2, LRRTM4, LTBP4, MAGEB16, MAGEB2, MAGEE1, MAGI2, MAGI3, MAGIX, MAML3, MAMLD1, MAP10, MAP2K3, MAP3K13, MAP3K4, MAPK12, MAPK8IP3, MAPKAPK2, MARK2, MAST2, MAST3, MATN2, MAX, MBD1, MBNL3, MCC, MCF2, MCHR2, MCTP1, MCTS1, MDM2, MECOM, MED12L, MED23, MED24, MEGF8, METTL16, MGAM, MGAT4C, MICAL1, MINK1, MMEL1, MMGT1, MOCS1, MOCS2, MORC4, MOV10L1, MPHOSPH8, MPO, MPPED1, MRO, MROH9, MTFMT, MTX3, MUC15, MUC16, MUC2, MUC4, MUC5B, MUC6, MXRA5, MYBBP1A, MYH10, MYH11, MYLK3, MYO19, MYO1H, MYO3A, MYO5A, MYO7B, MYO9A, MYOF, MYOM3, MYT1, MYT1L, NAIP, NAV3, NBPF10, NBPF9, NCAM1, NCOA1, NCOA6, NCOR1, NCOR2, NEB, NEURL1, NF1, NFASC, NFATC2, NHEJ1, NIPBL, NISCH, NKX2-1, NLGN3, NLRP1, NLRP4, NLRP7, NLRP9, NLRX1, NOL6, NOP2, NOS1AP, NOTCH1, NOTCH3, NPAS3, NPSR1, NR3C1, NRCAM, NRP2, NRXN1, NT5DC2, NT5DC3, NTNG1, NTRK1, NUAK1, NUGGC, NUP98, NWD1, OBSCN, OGT, OLFML2A, OMA1, OR4D10, OSBP2, OSBPL10, OTOF, OTOGL, OTUD4, OTUD5, OVGP1, PADI2, PALM2AKAP2, PARG, PARVB, PASD1, PAX4, PBRM1, PC, PCDH11X, PCDH15, PCDH20, PCDH7, PCDH9, PCDHA10, PCDHA11, PCDHA3, PCDHA5, PCDHA7, PCDHAC1, PCDHGA1, PCDHGA2, PCDHGA3, PCDHGA5, PCDHGA6, PCDHGC5, PCLO, PCMT1, PCNX2, PCSK5, PCSK6, PDE2A, PDGFA, PDGFD, PDHA1, PDZD7, PDZRN3, PDZRN4, PEA15, PEDS1, PEDS1-UBE2V1, PEX5, PGF, PGLYRP2, PHC3, PHF10, PHGDH, PHKB, PHRF1, PI4KA, PIEZO2, PIK3CA, PIK3R1, PIMREG, PITX2, PKHD1, PKN1, PKP1, PLCB1, PLCB2, PLCB4, PLCD3, PLCE1, PLCG2, PLCH1, PLCL1, PLCZ1, PLD4, PLEKHA5, PLEKHG4B, PLEKHG5, PLEKHM3, PLIN4, PLSCR2, PLXNB3, PLXND1, PMEL, PML, PNKP, PNMA3, PNPLA1, POF1B, POLL, POLR3H, POTEC, POTEE, POTEM, POU1F1, PPFIA4, PPHLN1, PPM1L, PPP1R42, PPP2R3A, PRAMEF1, PRDM1, PREX2, PRKAA1, PRKCG, PRKD1, PRKDC, PRMT5, PRPF39, PRR12, PRRC2B, PSD3, PSG1, PSG4, PSG6, PSG8, PSMD5, PTCD1, PTK2, PTK2B, PTPRB, PTPRF, PTPRJ, PTPRK, PTPRM, PTPRS, PTPRU, PTX4, PWWP2B, PWWP3B, PXDNL, PZP, RAB5IF, RABL6, RAD17, RAF1, RALGAPA2, RALGDS, RALYL, RAPGEF1, RAPGEF6, RASA1, RASIP1, RASSF9, RBBP8, RBFOX1, RBM22, RBM26, RBM47, RBPJ, REDIC1, REEP6, RENBP, REPS1, REPS2, RET, RETREG1, RFX3, RFX7, RGPD3, RGPD8, RGS6, RHBDF1, RIC3, RNF112, RNF213, RNF32, ROBO1, ROBO3, RPF2, RPGRIP1, RPS6KA4, RPS6KC1, RREB1, RUFY2, RUFY4, RUNX2, RYR2, SACK1A, SAGE1, SAMSN1, SAP130, SATL1, SBF1, SCAF8, SCN1A, SCN2A, SCN3A, SCN7A, SCN8A, SCUBE3, SCYL1, SCYL3, SDK2, SDR39U1, SEC14L1, SEC23A, SEMA4B, SEMA6D, SETD2, SETX, SEZ6L2, SH2D2A, SH3BP5L, SH3KBP1, SHANK1, SHANK2, SHF, SHPRH, SIGIRR, SIGLEC1, SIGLEC6, SLC22A5, SLC25A39, SLC26A7, SLC26A9, SLC35A2, SLC37A3, SLC39A13, SLC44A3, SLC4A8, SLC6A2, SLC7A13, SLC9A6, SLIT1, SMARCA4, SMARCB1, SMARCD2, SMC1B, SMC2, SNCAIP, SNRNP40, SNX18, SOHLH1, SON, SPATA13, SPATA18, SPATA31D1, SPHKAP, SPTBN1, SPTBN2, SREK1, SRPK2, SRRM4, SRSF11, ST6GAL2, STEAP1B, STON1, STON1-GTF2A1L, SUCO, SUGCT, SUMF2, SVEP1, SYBU, SYK, SYNE1, SYNGAP1, SYNJ1, SYNM, SYTL2, SYTL5, TACC1, TAF1, TANC2, TAOK3, TAS2R40, TBATA, TBXA2R, TC2N, TCFL5, TCOF1, TEAD1, TEAD3, TENM1, TENM2, TENM4, TERT, TET2, TEX11, TEX14, TFE3, TGIF2-RAB5IF, THEMIS, THRA, THSD7B, TIAM1, TINAG, TLR1, TMCC1, TMEM120B, TMEM131, TMEM131L, TMEM164, TMEM216, TMEM71, TNFRSF11B, TNFSF15, TNRC6C, TNS2, TNXB, TP53, TP53BP1, TPM3, TPO, TPTE, TRIM24, TRIM41, TRIM54, TRIM9, TRIO, TRIOBP, TRIP12, TRO, TROAP, TRPC7, TRPM6, TRRAP, TSPOAP1, TSSK1B, TTC14, TTC8, TTK, TTN, TTYH3, TXNDC11, UBE2V1, UBE4B, UEVLD, UGT2B10, ULK2, ULK4, UMODL1, UNC13A, UNC13B, UNC5D, UNC79, UPF1, UPRT, USH2A, USP24, USP25, USP40, USP6, USP9X, UTY, UXS1, VAV1, VAX1, VCX3B, VDAC2, VEGFB, VPS13A, VPS13B, VPS13C, VWF, WDR44, WDR81, WIF1, XPNPEP1, XPO4, XPO6, ZBED1, ZBTB18, ZBTB20, ZBTB45, ZC3H12B, ZC3H13, ZCCHC12, ZDHHC11, ZDHHC7, ZFAT, ZFHX4, ZMYM2, ZMYM6, ZMYND11, ZNF177, ZNF182, ZNF208, ZNF217, ZNF292, ZNF318, ZNF441, ZNF493, ZNF618, ZNF638, ZNF681, ZNF683, ZNF688, ZNF706, ZNF709, ZNF717, ZNF799, ZNF845, ZNF852, ZNF860, ZNF878, ZNF91, ZNF98, ZSCAN18, ZSCAN5B

Column: mmc1.xlsx-Classical-List_of_driver_genes_in_classical_subtype_GBM
Genes (1102): A1BG, AANAT, ABCA13, ABCA3, ABCA4, ABCB1, ABCB11, ABCC10, ABCC4, ABCC9, ABCD2, ABCF2, ABCG1, ABI3, ABI3BP, ABLIM3, ACACA, ACAD8, ACAN, ACBD3, ACE, ACSM4, ACTL7B, ACTN1, ADAM28, ADAM29, ADAMTS12, ADAMTS16, ADAMTS19, ADAMTS20, ADAMTS8, ADCY2, ADGRF4, ADGRF5, ADGRG5, ADGRL3, ADGRL4, ADH7, ADISSP, AFDN, AFF2, AGBL1, AGO3, AGTR2, AHNAK, AHNAK2, AK8, AKAP9, AKR1E2, ALDH3A1, ALPI, ALPK2, AMBN, AMPD1, ANGPT4, ANK1, ANK2, ANKAR, ANKRD35, ANKS6, ANO1, ANO7, ANXA8L1, AOC1, APOF, AQP1, AQP7, AR, ARFGEF3, ARHGAP20, ARHGAP21, ARHGAP36, ARHGAP6, ARHGEF11, ARHGEF16, ARID4A, ARID4B, ARL6, ARSD, ASB15, ASB9, ASIC2, ATAD3B, ATOX1, ATP11A, ATP11C, ATP13A1, ATP13A2, ATP1A2, ATP2B2, ATP6V0A4, ATP8B3, ATP8B4, ATR, ATXN2L, AWAT1, BASP1, BCAR3, BCL11A, BCLAF3, BCORL1, BEST2, BLTP2, BLTP3A, BLTP3B, BMI1, BMP3, BNC2, BPIFC, BPNT2, BPTF, BRD10, BRD8, BRD9, BRINP3, BRS3, C1S, C1orf116, C2CD2L, C2orf78, CA11, CACNA1C, CACNA1D, CACNA1I, CACNA1S, CACNA2D1, CACNA2D4, CADPS, CAMKK1, CAND2, CANT1, CAPS2, CARD16, CARD6, CARF, CARMIL2, CARMIL3, CATIP, CATSPERT, CC2D1B, CCDC110, CCDC12, CCDC146, CCDC157, CCDC33, CCDC68, CCDC7, CCDC8, CCR8, CCSER1, CCT8L2, CD163, CD163L1, CD209, CD248, CD28, CD36, CD53, CD6, CD93, CD96, CDAN1, CDC42BPB, CDC50A, CDH15, CDH18, CDH7, CDH9, CDHR1, CDK5RAP2, CDKN2A, CDYL2, CEACAM5, CELA3A, CENPE, CEP128, CEP152, CEP170B, CEP97, CETP, CFAP47, CFAP54, CFAP77, CHAT, CHD5, CHID1, CHRNA4, CHSY3, CHTF18, CILP, CIMAP1D, CKB, CKMT1A, CLEC12A, CLEC1A, CLIC5, CLPP, CMYA5, CNDP1, CNKSR2, CNNM2, CNTN4, CNTN5, CNTNAP3, COL11A1, COL19A1, COL1A2, COL20A1, COL25A1, COL3A1, COL4A1, COL4A3, COL4A4, COL5A1, COL6A2, COL6A3, COL6A5, COL6A6, COLQ, COMMD3-BMI1, COXFA4L3, CPLANE1, CPQ, CR2, CRACR2A, CRISP3, CRTC1, CSE1L, CSMD1, CSMD3, CTAG2, CTNND1, CWF19L2, CXXC4, CXorf58, CYP27B1, CYP2C8, CYP3A5, CYP7B1, CYREN, DAGLA, DCAF12L2, DCAF8L1, DCC, DCHS2, DCLK2, DDB1, DDX25, DDX49, DENND1B, DENND1C, DENND2A, DENND2C, DENND4C, DENND5B, DEPDC5, DES, DGKD, DGKZ, DLG1, DLGAP4, DLL1, DMBT1, DNA2, DNAH11, DNAH2, DNAH3, DNAH8, DNAH9, DNAJC19, DNMT3B, DNMT3L, DNTTIP1, DOCK10, DOCK5, DOCK8, DOP1A, DPP10, DPT, DSC1, DSG1, DST, DTD1, DTNB, DTX4, DUSP11, DYNLRB1, DYSF, EBF2, ECEL1, ECPAS, EDIL3, EEF1A1, EGFL6, EGFR, EHMT1, EIF1AX, ELMO1, EMILIN1, ENG, ENO2, ENPP2, EP400, EPB41, EPB41L3, EPHA1, EPHA10, EPHA5, EPHB2, ERC1, ERCC4, ERCC6L2, ERG, ERICH3, ERN1, ERN2, ESRRG, ESX1, ESYT1, EXOC7, EXOSC9, F5, FAAP100, FAAP24, FAM124B, FAM135B, FAM47A, FAM47C, FARP1, FAT1, FAT3, FBF1, FBLN2, FBN2, FBN3, FBXL18, FBXO38, FBXO41, FBXW11, FGF14, FKBP8, FKBP9, FLG, FLNA, FLT3, FNIP2, FOXB2, FOXJ2, FOXP2, FRAS1, FRK, FRMD7, FRY, FSTL4, FUT1, FZD9, GABBR2, GABRA1, GABRA6, GALC, GALK2, GALNT14, GALNT17, GALNT18, GARIN3, GAS2L2, GAS7, GBP1, GBX1, GCC2, GCDH, GCNA, GCSAML, GDNF, GDPD4, GHSR, GJA5, GJB4, GLRA3, GLS, GLT8D2, GNB1L, GNGT2, GPKOW, GPR101, GPR132, GPR137, GPR6, GPR65, GPR85, GRIA3, GRIK3, GRIN3A, GRM3, GRM4, GRM5, GRM6, GRM8, GSDMB, GTSE1, GUCY1A1, GUCY2F, GYPA, H3-4, H4C7, HAO1, HCAR1, HCK, HCN1, HDAC6, HDAC9, HEATR1, HEATR5A, HECTD4, HECW1, HEPH, HEY2, HFM1, HHIP, HIPK4, HK3, HOXA6, HPD, HRH3, HSD11B1, HTR1A, HTR3A, HTR3E, HUWE1, HYDIN, ICAM4, IDE, IFITM1, IFNA10, IFT172, IL36B, INO80C, INPP5J, INTS10, IQCF3, IQCH, IQGAP3, IQSEC1, IQSEC3, IRX1, ITGA3, ITGAX, ITIH2, ITIH4, ITIH5, ITM2C, ITPR1, ITSN1, JAG1, JAKMIP1, JMJD1C, JMJD6, KARS1, KCNC2, KCNH2, KCNH5, KCNH8, KCNQ1, KCNQ4, KCNQ5, KCNT1, KCTD16, KIAA1210, KIAA1549L, KIDINS220, KIF17, KIF1A, KIF20B, KIF26B, KIF5C, KIR2DL4, KIRREL2, KLF10, KLHL4, KLHL5, KLK14, KMT2A, KMT2D, KRT18, KRT19, KRT33A, KRT74, KRT9, KRTAP13-2, KRTAP4-9, KSR2, L3MBTL1, LAMA1, LAMA3, LAMB3, LAMP2, LARP4, LCOR, LDLRAD2, LGI2, LGR6, LILRA2, LILRB4, LILRB5, LIMS1, LINGO2, LINGO4, LLGL2, LMX1B, LPAR4, LRFN5, LRIG1, LRP2, LRRC3B, LRRC40, LRRIQ1, LTBP1, LTBP2, LTK, LY9, MACF1, MAGEB1, MAGEB6, MAGEC1, MAGEC2, MAML1, MAP1S, MAP3K1, MAP3K13, MAP3K21, MAP3K6, MAP3K7, MAP4K4, MAPKAPK2, MAPKBP1, MARK4, MATK, MATN4, MAU2, MC3R, MCM7, MDC1, MECOM, MED12, MEF2D, MEGF11, MEGF8, MELTF, MGAM, MGMT, MIB2, MINDY1, MIOX, MITF, MKRN1, MMEL1, MMP10, MMP17, MMP3, MMP9, MS4A8, MSANTD1, MST1R, MTDH, MTMR2, MTMR3, MTTP, MTUS1, MTX3, MUC16, MUC17, MUC2, MUC4, MUC5B, MXRA5, MYB, MYBPC3, MYH11, MYH14, MYL10, MYLK, MYLK3, MYO10, MYO18A, MYO1B, MYO3A, MYO9B, MYOCD, MYRF, MYSM1, NAA35, NAALAD2, NAF1, NAIP, NAV3, NBPF10, NCAM1, NCOR1, NDUFA9, NEK1, NEK10, NELL1, NEURL1, NEURL4, NF1, NFATC1, NFATC2, NHERF4, NHS, NIBAN2, NKAIN2, NLRP11, NLRP12, NLRP3, NLRP6, NLRP7, NMUR1, NMUR2, NONO, NOP2, NOS1, NPAS4, NPBWR2, NPIPA5, NPM1, NPTX2, NR2C1, NR4A1, NR5A1, NRF1, NRP1, NSD1, NSD2, NSUN5, NT5C1B, NT5C1B-RDH14, NT5DC3, NTRK1, NUP153, NUP205, NUP210L, NWD1, NXPE1, OBSCN, ODAD1, ODAD2, OPA3, OPHN1, OPN4, OPRK1, OR10G7, OR10G9, OR11H6, OR13G1, OR14J1, OR1J1, OR2A7, OR2AE1, OR2C3, OR2L8, OR2M4, OR4A47, OR4D6, OR4N4, OR51A2, OR51F1, OR51T1, OR52B2, OR52E2, OR5AS1, OR5D18, OR5J2, OR5K1, OR5M11, OR5M9, OR5W2, OR6M1, OR7A10, OSMR, OTOA, OTUD4, P2RX3, P2RY13, P2RY8, P4HTM, PAFAH2, PALM, PALM2AKAP2, PAM, PANX2, PANX3, PAWR, PCDH11X, PCDH15, PCDH20, PCDH7, PCDH9, PCDHA2, PCDHA3, PCDHA5, PCDHA7, PCDHA8, PCDHA9, PCDHB7, PCDHGA1, PCDHGA10, PCDHGA12, PCDHGA2, PCDHGB1, PCDHGB2, PCDHGB3, PCID2, PCK1, PCLO, PCMTD1, PCNX3, PCSK2, PDE1A, PDE1C, PDE3B, PDHA1, PEX5, PEX5L, PGBD2, PGR, PHLPP1, PHRF1, PIAS3, PIDD1, PIF1, PIK3CA, PIK3CG, PIK3R5, PISD, PJA2, PKD2, PKHD1, PKP1, PLCB2, PLCD1, PLCH1, PLCL1, PLEKHA5, PLEKHG4B, PLEKHG5, PLEKHM2, PLEKHO1, PLG, PLXDC1, PLXNA4, PMFBP1, PNPLA1, PNPLA5, PNPLA7, PODNL1, POF1B, POGLUT3, POLA2, POLD4, POLI, POLR2A, POM121, POM121L12, PON1, POU1F1, POU4F2, PPP2R2B, PPP6R1, PRAMEF1, PRICKLE4, PRKG2, PRPF3, PRPF40B, PRR21, PRRC2B, PRRG4, PRSS16, PRSS48, PSD, PSG8, PSMB11, PTCH1, PTK2, PTK6, PTPRD, PTPRF, PTPRM, PTPRR, PTPRT, PTPRZ1, PTX4, PWWP3B, RAB11FIP1, RAD51AP2, RADIL, RADX, RALGAPA1, RALGAPA2, RANBP10, RASA1, RASSF2, RASSF5, RB1, RBBP8, RBFOX1, RBM46, RBM47, RBMS3, RBMX, REG1B, REPIN1, RFPL2, RFX4, RFX7, RGL3, RGPD3, RGPD4, RHBDD2, RHBDF2, RHBDL1, RIC8A, RIMBP2, RIMS2, RIT1, RMDN2, RNF113A, RNF32, RNF38, RNFT2, RPRM, RPS20, RPS4X, RPS6KA3, RPSA2, RPTOR, RSPH4A, RTN2, RTTN, RYR2, SAMD9, SAP130, SAXO6, SCN3A, SCN5A, SCN7A, SCNN1A, SCNN1B, SCUBE2, SELP, SEMA3C, SEMG1, SERPINA1, SERPINA9, SERPINB4, SERPINC1, SETD2, SETDB1, SFI1, SFRP1, SGSM1, SH2D3A, SHLD1, SHOC1, SHPRH, SIGLEC10, SIGLEC15, SIGLEC8, SIPA1L2, SIRT3, SKIC2, SLAMF1, SLAMF6, SLC12A4, SLC14A1, SLC16A10, SLC16A5, SLC17A2, SLC17A7, SLC18A1, SLC19A1, SLC22A7, SLC22A8, SLC25A10, SLC25A11, SLC26A8, SLC28A3, SLC2A1, SLC2A4, SLC44A5, SLC47A2, SLC4A5, SLC6A19, SLC6A20, SLC9A4, SLC9A7, SLC9B2, SLCO5A1, SLCO6A1, SLF2, SLIT3, SLK, SMARCA1, SMARCC2, SMG7, SMOC2, SMTN, SNRK, SNRNP200, SNX11, SNX24, SORCS1, SOX6, SP110, SPAM1, SPATA31D1, SPATA31H1, SPEG, SPHKAP, SPICE1, SPPL2A, SPRR1A, SPRY3, SPTA1, SPTAN1, SRF, SRPK2, SRRM2, ST3GAL6, ST6GAL2, STARD3NL, STAT4, STEAP2, STRN3, STX7, SUCLG2, SUDS3, SULT1B1, SULT1C4, SUSD3, SUV39H2, SV2B, SVOPL, SYBU, SYN3, SYNE1, SYNPO2, SYP, SYT16, SYT2, TAF4B, TARS1, TAS1R2, TAS2R13, TBC1D8, TBKBP1, TBR1, TCF3, TCL1B, TDRD10, TEAD1, TEF, TENM4, TENT5D, TERT, TET2, TFEC, TFPT, TGM3, TGM4, TGS1, THBS1, THNSL2, THSD4, TIAM2, TLL1, TLR4, TLR6, TLR9, TMC6, TMEM102, TMEM132D, TMOD3, TMPRSS13, TMPRSS6, TMPRSS7, TMTC4, TNIP3, TNRC6C, TNS1, TNS3, TP53, TP63, TPH1, TPO, TPTE2, TPX2, TRABD2A, TRANK1, TREH, TRIM10, TRIM26, TRIM29, TRIM38, TRIM40, TRIM42, TRIM49, TRIM51, TRIM58, TRIOBP, TRMO, TRO, TRPA1, TRPC7, TRPM2, TRPV4, TRRAP, TSHZ3, TSPAN9, TSSK4, TTK, TTN, TTYH1, TUSC3, TXNIP, TXNRD1, TYSND1, TYW1, UBAP2L, UBE3C, UBFD1, UBQLN4, UBR4, UCKL1, UGT1A1, UGT1A8, UGT2B4, UGT3A2, ULK2, UMODL1, UNC13C, UNC45B, UNC5A, UNC5C, UNC79, UNKL, UROC1, USH2A, USO1, VAV1, VPS13B, VPS16, VPS29, VPS39, VPS50, VPS53, VPS8, VWCE, VWF, WDR27, WDR81, WDR90, WNK2, WSCD2, WT1, XIRP2, XK, XKR7, YEATS2, YOD1, ZAP70, ZC3HC1, ZCCHC14, ZDHHC11, ZFAT, ZFP82, ZIC4, ZNF10, ZNF107, ZNF124, ZNF181, ZNF182, ZNF208, ZNF254, ZNF274, ZNF407, ZNF419, ZNF429, ZNF442, ZNF493, ZNF618, ZNF638, ZNF653, ZNF665, ZNF681, ZNF683, ZNF829, ZNF860, ZNF875, ZNF91, ZNFX1, ZPBP, ZSWIM8
